Paper: PMC11144230
Source: Rummagene, which extracts columns of genes from supplementary tables. Genes are given as human symbols even where the study used another organism, and not in the table's order.

Column: 41698_2024_590_MOESM1_ESM.pdf-5-Molecules
Genes (6): NFATC1, IRS2, CDK5R1, CDYL, BRCA1, MTAP
